Paper: PMC10805004
Source: Rummagene, which extracts columns of genes from supplementary tables. Genes are given as human symbols even where the study used another organism, and not in the table's order.

Column: main.nxml-Table_3-Unnamed_1
Genes (10): FOXA2 ACTA2 SOX2 PAX6 POU5F1 TBXT SOX1 GATA4 NANOG PGK1
